Paper: PMC11128561 (part 1 of 2)
Source: Rummagene, which extracts columns of genes from supplementary tables. Genes are given as human symbols even where the study used another organism, and not in the table's order.

Column: Table_1.xlsx-f_IPA_USRs_6dpi-Upstream_Regulator
Genes (802): ACKR3, ACTB, ACTG1, ACTL6A, ACVR1C, ADAM10, ADAM17, ADORA2A, ADRB2, AGK, AGRN, AGT, AHR, AIF1, AKT1, ALB, ALDH1A1, ALKBH5, AMBRA1, ANGPT2, ANLN, ANXA2, ANXA7, APC, APLN, APOBEC3B, APOC1, APOE, APP, AR, AREG, ARG1, ARHGAP21, ARHGAP31, ARID1A, ARID2, ARNT, ASAH1, ATF3, ATIC, ATM, ATP6AP2, ATR, AURKA, AURKB, AZGP1, B2M, BAG1, BAG3, BAHCC1, BAK1, BAX, BCL2, BCL2L1, BCL3, BCL6, BCOR, BDNF, BIRC5, BLVRA, BMI1, BMP6, BMP7, BNIP3L, BRAF, BRCA1, BRD2, BRD4, BRD7, BTK, C3AR1, CADM1, CALCA, CALR, CAPN6, CASP3, CASR, CAV1, CAVIN1, CBFB, CBX3, CCAR2, CCL19, CCL2, CCN1, CCN5, CCND1, CCNE1, CD180, CD2, CD200R1, CD24, CD274, CD28, CD38, CD3E, CD4, CD40, CD40LG, CD44, CD80, CDH1, CDH2, CDK1, CDK19, CDK2, CDK5R1, CDK6, CDK9, CDKN1A, CDKN1B, CDKN2A, CEACAM1, CEBPA, CEBPB, CHD8, CHEK1, CHEK2, CHRNA7, CISH, CITED2, CKAP2L, CLCN5, CLDN7, CLOCK, CLU, CMTM3, CNOT3, CNOT6L, CNR1, CNTNAP4, COL18A1, COL4A3, COLQ, COPS5, CPT1B, CR1L, CREB1, CREBBP, CREG1, CREM, CRTC2, CSF1, CSF2, CSF3, CSNK2A1, CST5, CTLA4, CTNNB1, CTSB, CTSG, CUEDC2, CUX1, CX3CL1, CX3CR1, CXCL10, CXCL12, CXCL2, CXCL3, CXCL8, CXCR3, CYB561A3, CYP1B1, DACH1, DCAF1, DCN, DDIT4, DDX4, DEK, DGCR8, DIABLO, DLL4, DNMT1, DNMT3A, DNMT3B, DPP4, DSCAM, DSG2, DSP, DTX1, DYRK1A, E2F1, E2F2, E2F3, E2F4, E2F5, E2F6, EBF1, EBF4, ECM1, EDN1, EGF, EGFR, EGLN2, EGR2, EGR3, EHF, EHMT2, EIF2AK3, EIF3E, EIF4E, EIF4EBP1, EIF4EBP2, EIF4G1, ELAVL1, EN1, ENG, ENO1, EP300, EP400, EPAS1, EPO, ERBB2, ERBB3, ERG, ERVW-1, ESR1, ESR2, ETS1, ETV5, EWSR1, EXT1, EZH2, EZR, F2, FABP3, FADD, FAS, FASLG, FBXW7, FERMT2, FFAR1, FGF12, FGF2, FGF7, FGF9, FGFR1, FGFR4, FHIT, FHL2, FKBP10, FLI1, FLT1, FLT3, FLT3LG, FN1, FOS, FOXA1, FOXA2, FOXC2, FOXF1, FOXF2, FOXM1, FOXO1, FOXO3, FOXP3, FSTL1, FZD8, FZD9, GADD45B, GADD45G, GATA1, GATA3, GCG, GFI1, GFI1B, GHR, GLI1, GLI3, GMNN, GNA12, GNAQ, GNAS, GNB1, GNL1, GNL2, GPNMB, GPR174, GRB10, GRHL2, GRP, GSK3A, GSK3B, GSN, GSTO1, H1-6, H2AZ1, HAND1, HAVCR2, HDAC1, HDAC2, HDAC5, HDAC6, HDAC8, HECTD2, HEMK2, HES1, HEY1, HGF, HHEX, HIF1A, HIVEP1, HJURP, HMG20A, HMGA1, HMOX1, HNF4A, HNF4G, HNRNPAB, HNRNPD, HOXA10, HOXA4, HOXA9, HPSE, HRAS, HSF1, HSPA5, HSPB1, HTT, ICAM1, ICOS, ID2, ID3, IFITM3, IFNG, IFNL2, IGF1, IGF1R, IGF2, IGF2BP1, IGFBP3, IGFBP5, IKBKB, IKZF1, IKZF2, IKZF3, IL10, IL11RA, IL15, IL17A, IL1B, IL2, IL21, IL2RA, IL2RG, IL3, IL33, IL4, IL5, IL6, IL6R, IL7, ING1, INHA, INSR, IPMK, IRF4, IRF5, IRF8, IRS1, IRS2, ITCH, ITGA11, ITGAM, ITGAV, ITGB1, ITGB2, ITGB3, ITK, JAG1, JAK2, JARID2, JUN, KAT2A, KAT6A, KCNIP3, KCNJ2, KCNN4, KDM1A, KDM3A, KDM3B, KDM5A, KDM5B, KITLG, KL, KLF10, KLF13, KLF2, KLF3, KLF4, KLF5, KLF6, KMT2A, KRAS, LAMA4, LCK, LCN2, LDB1, LDLR, LEF1, LGALS1, LIN28A, LIN28B, LIN9, LLGL2, LMNA, LMO2, LOX, LOXL1, LRAT, LRP1B, LRP5, LTBP1, LTBP4, LYL1, LYN, MAGI1, MANF, MAOA, MAP1LC3B, MAP2K1, MAP2K2, MAP2K3, MAP2K7, MAP3K11, MAPK1, MAPK14, MAPK3, MAPK7, MAPK8, MAPK9, MAPKAP1, MAPT, MASTL, MAT1A, MAX, MBTD1, MDM2, MDM4, MECOM, MECP2, MED1, MEF2D, MEIS2, MELK, MERTK, MET, MFAP4, MFN2, MICU1, MITF, MKNK1, MMP1, MMP12, MMP2, MMP8, MMP9, MNT, MOG, MRTFA, MRTFB, MSTN, MTOR, MXI1, MYB, MYBL2, MYC, MYCN, MYD88, MYO6, MYOCD, MYOD1, MYOF, MYZAP, NAB2, NAE1, NCOA1, NCOA3, NCOR2, NDRG3, NDUFA13, NEK2, NELFA, NELFCD, NELFE, NF2, NFATC2, NFE2L2, NFKBIA, NFYA, NLRP3, NOSTRIN, NOTCH1, NOTCH2, NOTCH3, NOTCH4, NOX4, NPR1, NR1H3, NR3C1, NR3C2, NRAS, NREP, NRG1, NRP1, NT5E, NTRK1, NTRK2, NUMB, NUMBL, NUPR1, OGA, OGT, ORAI1, ORMDL3, OSM, OTUB1, OVOL2, P2RX4, PACS1, PADI2, PAK1, PAK2, PANX1, PBRM1, PCDH11Y, PCLAF, PCM1, PCYT1A, PCYT2, PDCD1, PDGFB, PDGFC, PDGFRA, PDK1, PF4, PFKFB3, PGR, PHB1, PHLPP2, PIK3CA, PIK3CD, PIK3CG, PIK3R1, PIK3R2, PIM1, PIM2, PIM3, PIN1, PLAUR, PLK1, PML, PNO1, PNPT1, POLDIP2, POLR2M, POU2AF1, POU5F1, PPARG, PPIF, PPP2CA, PRDM16, PRKAA1, PRKAA2, PRKCA, PRKCD, PRKCE, PRKD1, PRKDC, PRKG1, PRL, PRMT5, PRNP, PRR11, PSEN1, PSEN2, PSMB11, PSMC1, PSME3, PTAFR, PTEN, PTGER2, PTGER3, PTGER4, PTGS2, PTH, PTP4A1, PTPN1, PTPN11, PTPN6, PTPRC, PTPRR, RABL6, RACK1, RAF1, RAG2, RASSF1, RB1, RB1CC1, RBL1, RBL2, RBX1, RCAN1, REL, RELA, RELB, RET, RETN, RETNLB, REV1, RHO, RHOA, RHOJ, RIPK2, RNASEL, RNF181, RNF187, RNF2, RNF5, ROCK2, ROR1, RPS6KB1, RPTOR, RUNX2, RUNX3, S100A16, S1PR2, SACK1A, SALL4, SAR1A, SAR1B, SATB1, SDC2, SEMA7A, SENP3, SERPINA6, SESN2, SHC1, SHH, SIRPA, SIRT1, SIX2, SKIL, SKP2, SLC15A4, SLC22A5, SLIT2, SLPI, SMAD1, SMAD3, SMAD7, SMARCA4, SMARCA5, SMARCB1, SMARCC1, SMARCE1, SMOC2, SMURF1, SNAI1, SNCA, SNRPB, SOCS1, SOD2, SOX1, SOX10, SOX11, SOX2, SOX3, SOX4, SP1, SP110, SP3, SP4, SPARC, SPDEF, SPHK1, SPI1, SRC, SRD5A1, SRF, SRPK1, SRSF1, SRSF2, SRSF3, SST, ST6GAL1, STAT1, STAT3, STAT4, STAT5A, STAT6, STEAP3, STIM1, STK11, STUB1, STX18, SUMO2, SYK, SYVN1, TAB1, TAFAZZIN, TAL1, TARBP2, TASP1, TBK1, TBX2, TBX21, TCF12, TCF20, TCF3, TCF4, TCF7, TCF7L2, TEAD1, TEAD2, TEAD3, TEAD4, TET2, TET3, TF, TFAP2A, TFDP1, TFEB, TFRC, TGFB1, TGFB2, TGFB3, TGFBR1, TGFBR2, THPO, TIMP1, TIMP3, TKT, TLX1, TNF, TNFAIP3, TNFRSF10A, TNFRSF8, TNFRSF9, TNFSF10, TNFSF11, TNFSF13, TNFSF13B, TNFSF14, TNFSF9, TNKS, TOB1, TOR1AIP1, TOX, TP53, TP53BP2, TP63, TP73, TPH1, TRAF2, TRAF3, TRAF3IP3, TRAPPC1, TRIM21, TRIM37, TRPC1, TRPS1, TSC2, TWIST1, TWIST2, TXNIP, TYK2, UBR5, UGCG, UPF2, USF1, USP11, USP19, USP22, USP36, USP7, USP9X, VDR, VEGFA, VHL, VIP, VTN, WNT1, WNT3A, WNT5A, WT1, WTAP, XBP1, XRCC5, YAP1, YBX1, YTHDF1, YY1, ZBED6, ZBTB16, ZBTB33, ZBTB7A, ZBTB7B, ZC3H12A, ZFP91, ZNF507, ZNF768

Column: Table_1.xlsx-f_IPA_USRs_6dpi-Upstream_Regulator_1
Genes (45): CCL19, CCL2, CD40LG, CMTM3, CSF1, CSF2, CSF3, CX3CL1, CXCL10, CXCL12, CXCL2, CXCL3, CXCL8, EDN1, EPO, FASLG, FLT3LG, IFNG, IL10, IL15, IL17A, IL1B, IL2, IL21, IL3, IL33, IL4, IL5, IL6, IL7, OSM, PF4, PRL, THPO, TIMP1, TNF, TNFSF10, TNFSF11, TNFSF13, TNFSF13B, TNFSF14, TNFSF9, WNT1, WNT3A, WNT5A

Column: Table_2.xlsx-e_Scatter_plot_Fig5a-IPA_cytokine_USR
Genes (65): CCL11, CCL2, CCL22, CCL5, CD40LG, CNTF, CRH, CSF1, CSF2, CSF3, CTF1, CX3CL1, CXCL12, CXCL2, CXCL8, EDN1, EPO, FLT3LG, IFNA2, IFNA4, IFNB1, IFNE, IFNG, IFNL1, IFNL4, IL10, IL11, IL13, IL17A, IL17F, IL18, IL1A, IL1B, IL1RN, IL2, IL20, IL21, IL22, IL24, IL25, IL27, IL3, IL32, IL33, IL36A, IL4, IL5, IL6, IL7, IL9, LIF, NAMPT, OSM, PF4, PRL, SPP1, THPO, TNF, TNFSF11, TNFSF12, TNFSF13B, TNFSF14, WNT1, WNT3A, WNT5A

Column: Table_2.xlsx-f_Scatter_plot_Fig_5b-IPA_cytokine_USR
Genes (65): CCL11, CCL2, CCL22, CCL5, CD40LG, CNTF, CRH, CSF1, CSF2, CSF3, CTF1, CX3CL1, CXCL12, CXCL2, CXCL8, EDN1, EPO, FLT3LG, GPR15LG, IFNA2, IFNB1, IFNE, IFNG, IL10, IL11, IL13, IL15, IL17A, IL17F, IL18, IL1A, IL1B, IL1RN, IL2, IL20, IL21, IL22, IL25, IL27, IL3, IL32, IL33, IL36A, IL4, IL5, IL6, IL7, IL9, LIF, NAMPT, OSM, PF4, PRL, SPP1, THPO, TNF, TNFSF11, TNFSF12, TNFSF13B, TNFSF14, VAV3, WNT1, WNT3A, WNT4, WNT5A

Column: Table_3.xlsx-f_IPA_USRs_2dpi-Upstream_Regulator
Genes (298): ACOX1, ADAM17, ADCYAP1, ADORA2A, AGT, AHR, AIP, ANGPT2, APC, APP, ARNT, ATF3, ATF4, ATG5, BCL6, BDNF, BHLHE40, BMP10, BMP4, BMP6, BRAF, BRD2, BRD4, CALCA, CAPN6, CASR, CBFA2T3, CBFB, CCL2, CCL5, CCN2, CD200R1, CD274, CD28, CD38, CD40LG, CD44, CDK19, CDKN1B, CDKN2A, CEBPA, CEBPB, CHD4, CHD8, CHUK, CITED2, CMTM3, CNTF, COPS5, CREB1, CREBBP, CREM, CSF1, CSF2, CSF3, CTNNB1, CTSG, CX3CL1, CXCL8, DDB1, DDIT3, DGCR8, DICER1, DLL4, DSCAM, EDN1, EGF, EGFR, EGR1, EIF2AK2, EIF2AK3, EIF4E, EIF4EBP1, EIF5A2, ELF4, EPAS1, EPO, ERBB2, ERG, ERN1, ESR1, ESR2, ESRRA, ETS1, EZH2, F2, FADD, FAS, FDX1, FGF2, FGF7, FLT3LG, FOXA1, FOXO1, FOXO3, GAPDH, GAST, GATA1, GATA3, GCG, GFI1, GLI1, GLI2, GLI3, GNAS, GPER1, GPR174, GSTO1, HDAC4, HGF, HIF1A, HMG20A, HNF4A, HRAS, HSF1, ID2, ID3, IFI16, IFITM3, IFNB1, IFNG, IGF1, IKZF1, IL10, IL10RA, IL15, IL17A, IL18, IL1A, IL1B, IL2, IL21, IL24, IL27, IL3, IL33, IL4, IL5, IL6, IL7, ILF3, INHBA, IRF2BP2, IRF7, IRF8, JUN, KAT2A, KAT5, KCNIP3, KCNJ2, KITLG, KLF4, KLF5, KLF6, KRAS, LDB1, LEF1, LIF, LMO2, MAP2K1, MAP2K5, MAP3K8, MAPK1, MAPK3, MAPK7, MAPK8, MECP2, MET, MIF, MITF, MKNK1, MNT, MOG, MRTFA, MRTFB, MTOR, MYB, MYC, MYCN, MYD88, MYOD1, NAMPT, NANOG, NCOA2, NFATC2, NFE2L2, NFKBIA, NGF, NKX2-3, NOTCH1, NPM1, NPY, NR3C1, NR3C2, NR5A2, NRG1, NUPR1, OGA, PDX1, PGR, PIAS1, PIK3R1, PIM1, PIN1, PKD1, PLA2G10, POU5F1, PPIF, PRDM1, PRKCD, PRKCE, PRL, PSEN1, PSEN2, PSMB11, PTEN, PTGER4, PTGS2, PTH, RAC1, RASSF1, RB1, RBL2, RBPJ, REL, RELA, REST, RET, RGS2, RIGI, RNF187, RNF5, RUNX1, S100A8, S100A9, SATB1, SHC1, SHH, SIN3A, SIRT1, SLC15A4, SMAD4, SMARCA4, SMARCA5, SNCA, SOX2, SP1, SPI1, SPRY2, SRC, SRF, SSTR2, STAT1, STAT3, STAT4, STAT5A, STAT5B, STAT6, STEAP3, STIM1, SUMO2, SYK, TAFAZZIN, TAL1, TCF12, TCF20, TCF3, TCF4, TCF7L2, TEAD4, TET2, TGFA, TGFB1, TGFBR2, THPO, TICAM1, TLR2, TLR4, TNF, TNFRSF8, TNFSF10, TNFSF11, TNFSF13B, TP53, TP63, TP73, TRAF2, TRAPPC1, TREM1, TYK2, UCHL1, VEGFA, WNT1, WT1, XBP1, YAP1, YY1, ZBTB16

Column: Table_3.xlsx-f_IPA_USRs_2dpi-Cytokine_USRs
Genes (41): CCL2, CCL5, CD40LG, CMTM3, CNTF, CSF1, CSF2, CSF3, CX3CL1, CXCL8, EDN1, EPO, FLT3LG, IFNB1, IFNG, IL10, IL15, IL17A, IL18, IL1A, IL1B, IL2, IL21, IL24, IL27, IL3, IL33, IL4, IL5, IL6, IL7, LIF, MIF, NAMPT, PRL, THPO, TNF, TNFSF10, TNFSF11, TNFSF13B, WNT1

Column: Table_5.xlsx-f_IPA_USRs_2dpi-Upstream_Regulator
Genes (1279): A2M, ABCB4, ABL1, ABL2, ACKR2, ACKR3, ACTB, ACTG1, ACTL6A, ACVR1, ACVRL1, ADA, ADAM10, ADAM17, ADAM19, ADAMTS12, ADAR, ADCYAP1, ADGRE2, ADORA2A, ADORA2B, ADRB2, AEBP1, AGER, AGK, AGT, AHR, AIRE, AKR1C3, AKT1, AKT2, AKT3, ALB, ALDH1A1, ALDH2, ALKBH1, ALKBH5, AMBP, AMBRA1, ANGPT2, ANGPTL4, ANKRD17, ANLN, ANPEP, ANXA1, ANXA2, ANXA7, APC, APEX1, APOA1, APOC1, APOE, APP, AR, AREG, ARG1, ARHGAP21, ARHGAP31, ARHGDIG, ARID1A, ARID2, ARNT, ASAH1, ATAD3A, ATF3, ATF4, ATF6, ATG5, ATG7, ATIC, ATM, ATP2B2, ATP6AP2, ATP8A2, ATR, AURKA, AZGP1, BAG3, BAHCC1, BAK1, BANF1, BAX, BCAP31, BCL2L1, BCL3, BCL6, BDNF, BHLHE40, BIRC3, BIRC5, BMAL1, BMI1, BMP10, BMP6, BMP7, BMPR2, BNIP3L, BPIFB1, BRAF, BRCA1, BRD2, BRD4, BTG2, BTK, BTNL2, BTRC, C1QA, C3AR1, C5, CA9, CALCA, CALR, CAMP, CAPN6, CASP1, CASP3, CASR, CAT, CAV1, CBFB, CBX1, CBX3, CBX5, CCL3, CCL3L3, CCL5, CCN1, CCN2, CCND1, CCNT1, CCR2, CD14, CD180, CD200R1, CD24, CD274, CD276, CD28, CD36, CD38, CD3E, CD40, CD40LG, CD44, CD46, CD5, CD80, CD86, CDC73, CDHR1, CDK1, CDK19, CDK5, CDK5R1, CDK9, CDKN2A, CDKN2B, CEACAM1, CEBPA, CEBPB, CEBPD, CENPN, CETP, CFB, CGA, CGAS, CHADL, CHD8, CHEK1, CHEK2, CHRNA1, CHRNA3, CHRNA7, CHUK, CIP2A, CIRBP, CISH, CITED2, CLCN5, CLDN7, CLEC10A, CLEC12A, CLEC14A, CLOCK, CLPP, CLU, CMTM3, CNGA3, CNOT7, CNR1, CNTF, COL18A1, COLQ, COMMD1, COP1, COPA, COPS5, CPT1B, CRBN, CREB1, CREB3, CREB3L2, CREBBP, CREBZF, CRKL, CRTC2, CRTC3, CRYAB, CSDE1, CSF1, CSF1R, CSF2, CSF2RB, CSF3, CSHL1, CST5, CTF1, CTH, CTLA4, CTNNB1, CTNS, CTSB, CTSE, CTSG, CTSK, CUL3, CUL4B, CX3CL1, CX3CR1, CXCL12, CXCL2, CXCL8, CXCR3, CXCR4, CYBA, CYLD, CYP19A1, CYP27B1, CYP2E1, CYP2J2, DAXX, DCN, DDIT3, DDIT4, DDOST, DDR1, DDX4, DDX5, DEK, DENR, DHCR24, DHX9, DIABLO, DKK4, DLL4, DMD, DNASE2, DNMT3A, DNMT3B, DOCK8, DPP4, DRD2, DSCAM, DTX1, DUSP1, DUSP11, E2F1, EBF1, EBI3, ECSIT, EDN1, EFEMP1, EFNA1, EGF, EGFR, EGLN1, EGLN2, EGR1, EGR2, EGR3, EHF, EIF2AK1, EIF2AK2, EIF2AK3, EIF2S1, EIF3A, EIF4E, EIF4EBP1, EIF4EBP2, EIF4G2, EIF5A, EIF5A2, ELAVL1, ELF4, ELK1, ELL2, ENG, ENO1, EP300, EPAS1, EPCAM, EPHX2, EPO, EPOR, ERBB2, ERBB3, ERBB4, ERG, ERN1, ERVW-1, ESR1, ESR2, ETS1, ETV3, ETV5, ETV6, ETV7, EXO1, EZH2, EZR, F2, F2R, F2RL1, FABP4, FADD, FANCC, FAR1, FAS, FASLG, FBN1, FBXO32, FBXO44, FBXW7, FCGR2A, FCGR2B, FDPS, FDX1, FEM1A, FERMT2, FFAR3, FGF1, FGF10, FGF18, FGF2, FGF21, FGF7, FGF8, FGFR1, FGFR3, FGFR4, FHIT, FKBP10, FLI1, FLT1, FLT3, FMR1, FN1, FNDC5, FOS, FOSL1, FOXA1, FOXA2, FOXC1, FOXL2, FOXM1, FOXO1, FOXO3, FOXO4, FOXP3, FREY1, FRMD6, FSCN1, FSTL1, FYB1, FZD7, FZD8, FZD9, GADD45B, GADD45GIP1, GAPDH, GAS2L3, GAST, GATA1, GATA3, GCG, GFI1, GFI1B, GH1, GHR, GIP, GJA1, GLI1, GLI2, GLI3, GMNN, GNA12, GNA13, GNAQ, GNAS, GNB1, GNL1, GPAT4, GPBAR1, GPER1, GPR15LG, GPR174, GPR68, GPS2, GPX1, GPX4, GPX5, GRN, GRP, GSK3B, GSTK1, GSTO1, H1-6, HAS2, HAVCR1, HBB, HBEGF, HDAC3, HDAC5, HDAC8, HEMK2, HEXIM1, HEY1, HEY2, HFE, HGF, HGS, HHEX, HIF1A, HIVEP1, HMG20A, HMGA1, HMGB1, HMGXB4, HMOX1, HNF4A, HNF4G, HNRNPA1, HNRNPA2B1, HNRNPU, HOXA11, HOXA4, HOXA5, HOXA9, HOXC8, HRAS, HRG, HSD11B1, HSF1, HSF2, HSP90B1, HSPA5, HSPA9, HSPB1, HSPD1, HTT, HUWE1, ICAM1, ID2, ID3, IDO1, IFI16, IFIH1, IFITM3, IFNA10, IFNA14, IFNA16, IFNA17, IFNA2, IFNA21, IFNA4, IFNA5, IFNA6, IFNA7, IFNA8, IFNAR1, IFNAR2, IFNB1, IFNE, IFNG, IFNGR1, IFNK, IFNL1, IFNL2, IFNL3, IFNL4, IFNW1, IGBP1, IGF1, IGF1R, IGF2, IGF2BP1, IGF2BP2, IGFBP5, IKBKB, IKBKE, IKBKG, IKZF1, IKZF2, IKZF3, IL10, IL10RA, IL11, IL11RA, IL12A, IL12B, IL13, IL15, IL17A, IL17RB, IL17RD, IL18, IL1A, IL1B, IL1R1, IL1RAP, IL1RN, IL2, IL21, IL22, IL24, IL27, IL27RA, IL2RB, IL2RG, IL3, IL31, IL31RA, IL32, IL33, IL4, IL5, IL6, IL6R, IL6ST, IL7, IL7R, IL9, ILF3, ILKAP, IMMT, ING1, ING4, INHA, INHBA, INPP5D, INS, INSR, IPMK, IRAK1, IRAK3, IRAK4, IRF1, IRF2, IRF2BP2, IRF3, IRF4, IRF5, IRF6, IRF7, IRF8, IRF9, IRGM, IRS1, IRS2, ISG15, ITGA11, ITGA6, ITGA9, ITGAM, ITGAV, ITGB1, ITGB2, ITGB3, ITPR2, JAG1, JAK1, JAK2, JARID2, JUN, JUNB, JUND, KAT2B, KAT5, KCNIP3, KCNJ10, KCNJ2, KDM1A, KDM3A, KDM5B, KDR, KIT, KITLG, KL, KLF2, KLF3, KLF4, KLF5, KLF6, KLF7, KMT2A, KMT2D, KNG1, KRAS, KRT17, KRT19, LAMA4, LAMA5, LAMP2, LARP1, LAS1L, LBP, LCN2, LDB1, LDLR, LEF1, LEP, LEPR, LETMD1, LGALS1, LGALS3, LGALS8, LGR4, LIF, LMNA, LMO2, LONP1, LOX, LOXL1, LOXL3, LRBA, LRP1B, LTBP1, LTBP4, LTBR, LY86, LYN, MAFF, MAGI1, MANF, MAOA, MAP1LC3B, MAP2K1, MAP2K2, MAP2K3, MAP2K4, MAP2K6, MAP3K1, MAP3K11, MAP3K12, MAP3K14, MAP3K3, MAP3K5, MAP3K7, MAP3K8, MAPK1, MAPK14, MAPK3, MAPK7, MAPK8, MAPK9, MAPKAP1, MAPKAPK2, MAPT, MARK2, MAT1A, MAVS, MAX, MBTD1, MDK, MDM2, MECOM, MED1, MEF2A, MEIS2, MELK, MEOX2, MET, METTL14, METTL3, MFAP4, MFN2, MFSD2A, MGP, MICU1, MIF, MKNK1, MLX, MLXIPL, MMP11, MMP12, MMP13, MMP14, MMP2, MMP3, MMP8, MMP9, MNT, MOG, MOGAT1, MRGPRX3, MRTFA, MRTFB, MS4A1, MSI2, MSR1, MST1, MSTN, MTOR, MUC1, MUC13, MXD1, MYB, MYC, MYCBP2, MYCL, MYCN, MYD88, MYF6, MYO1B, MYO6, MYOC, MYOCD, MYOD1, MYOF, MZF1, NAB2, NACC1, NBEAL2, NCAM1, NCF1, NCK1, NCOA1, NCOA2, NCOA3, NCOR1, NCOR2, NCR2, NCSTN, NDRG3, NEDD4, NEIL2, NEK2, NEK7, NF2, NFAT5, NFATC2, NFE2L2, NFIC, NFKB1, NFKB2, NFKBIA, NFYA, NGF, NGLY1, NKX2-3, NLRC5, NLRP3, NLRX1, NME1, NMU, NOD2, NODAL, NOG, NONO, NOP2, NOS2, NOSTRIN, NOTCH1, NOTCH3, NOTCH4, NOX4, NPC1, NPC2, NPM1, NPR1, NR0B2, NR1H2, NR1H3, NR3C1, NR3C2, NR4A2, NRAS, NRF1, NRG1, NRP1, NSD2, NT5E, NTRK2, NUCLEOLIN, NUMB, NUPR1, NUS1, OAT, ODC1, OGA, OMA1, OPA1, ORMDL3, OSBPL8, OSCAR, OSM, OSMR, OTUB1, OTUD1, OVOL2, P2RX4, P2RX7, PACS1, PADI2, PADI4, PAF1, PAK2, PALMD, PARK7, PARP1, PARP14, PARP9, PAX3, PBRM1, PCSK9, PCYT1A, PDCD1, PDCD10, PDCD4, PDE3A, PDGFB, PDGFC, PDGFRA, PDLIM2, PDPK1, PDX1, PEBP4, PEMT, PF4, PGF, PGLYRP2, PGR, PHACTR1, PHB1, PHB2, PHF6, PIAS3, PIK3CA, PIK3CD, PIK3CG, PIK3R1, PIK3R2, PIM2, PIN1, PIWIL4, PLA2G6, PLAG1, PLAU, PLAUR, PLCG1, PLCG2, PLCL1, PLCL2, PLIN5, PLK1, PLK2, PLK4, PLP1, PML, PNO1, PNPT1, POLDIP2, POLR2M, POR, POSTN, POU2AF1, POU5F1, PPARG, PPARGC1A, PPIF, PPM1D, PPP1R15A, PPP1R15B, PPP2CA, PPP2R1A, PPP2R5C, PPP3CA, PPP3CB, PPP5C, PRAME, PRDM1, PRDM16, PRDM5, PREX1, PRKAA1, PRKAA2, PRKAR1A, PRKCA, PRKCB, PRKCD, PRKCE, PRKCI, PRKCZ, PRKD1, PRL, PRMT5, PRNP, PROC, PROCR, PSEN1, PSEN2, PSMB11, PSMB9, PSME3, PSMG1, PTEN, PTGER4, PTGS2, PTH, PTK2, PTP4A1, PTP4A3, PTPN1, PTPN11, PTPN6, PTPRJ, PTPRR, PTTG1, PTX3, PUM1, PXDN, QKI, RAB1B, RAC1, RACK1, RAD21, RAD21L1, RAF1, RAG1, RAG2, RAPGEF4, RARA, RASGRF1, RASSF5, RB1, RBL2, RBM14, RBM3, RBM5, RBPJ, RC3H1, REL, RELA, RELB, RET, RETN, RETNLB, RETREG1, REV1, RFX1, RGS2, RHO, RHOA, RICTOR, RIGI, RIPK2, RNASEH2A, RNASEH2B, RNASEL, RNF138, RNF181, RNF187, RNF216, RNF31, RNF5, ROCK2, ROR1, ROR2, RPL22, RPS6KA5, RPS6KB2, RPSA, RPTOR, RRAS2, RTN4, RUNX1, RUNX2, RUNX3, RUVBL1, RXRB, RYK, RYR2, S100A16, S100A4, S100A8, S100A9, S1PR4, SAA1, SACK1A, SAFB, SALL4, SAMHD1, SAMSN1, SASH1, SATB1, SDC2, SDHB, SEL1L, SELP, SELPLG, SEMA4D, SEMA7A, SENP2, SENP3, SERPINA1, SERPINE1, SERPINE2, SESN2, SETD2, SETD7, SF1, SF3B4, SFN, SFRP1, SFTPA1, SGPL1, SGPP2, SH2B3, SH2D5, SH3KBP1, SHARPIN, SHC1, SHH, SIAH1, SIAH2, SIRPA, SIRT1, SIRT3, SKIC2, SLC13A1, SLC15A4, SLC22A5, SLC47A1, SLFN12L, SLIT2, SLPI, SMAD1, SMAD2, SMAD3, SMAD4, SMAD5, SMAD7, SMARCA4, SMARCA5, SMARCB1, SMC1B, SMPD1, SNAI1, SNCA, SOAT1, SOCS1, SOCS3, SOD1, SOD2, SORL1, SOX1, SOX11, SOX2, SOX3, SOX4, SOX6, SP1, SP110, SP3, SP4, SPARC, SPHK1, SPI1, SPINT1, SPTLC2, SQLE, SQSTM1, SRA1, SRC, SREBF1, SREBF2, SRF, SRPK1, SRSF1, SSTR2, ST6GAL1, STAG2, STAG3, STAR, STAT1, STAT2, STAT3, STAT4, STAT5A, STAT5B, STAT6, STEAP3, STIM1, STING1, STK11, STK40, STUB1, STX18, SUMO1, SUMO2, SUMO3, SUPT20H, SYK, SYVN1, TAB1, TAF1D, TAF4, TAF4B, TAFAZZIN, TAL1, TANK, TARBP2, TASL, TBK1, TCF20, TCF3, TCF4, TCF7L2, TEAD4, TERT, TET2, TET3, TFAP2C, TFDP1, TFEB, TFPI2, TGFB1, TGFB2, TGFBR1, TGFBR2, TGM2, TGS1, THBS1, THBS4, THEM6, THPO, THRA, THRB, TICAM1, TIFA, TIMP1, TIMP3, TIRAP, TKT, TLN1, TLR2, TLR3, TLR4, TLR7, TLR9, TMBIM6, TMEM120A, TNC, TNF, TNFAIP3, TNFRSF10A, TNFRSF11B, TNFRSF12A, TNFRSF17, TNFRSF1A, TNFRSF4, TNFRSF8, TNFSF10, TNFSF11, TNFSF12, TNFSF13B, TNFSF14, TNFSF9, TNK1, TNKS, TOB1, TOX, TP53, TP63, TP73, TPH1, TRAF2, TRAF3, TRAF3IP2, TRAF5, TRAF6, TRAPPC1, TREM1, TREX1, TRIB3, TRIM14, TRIM2, TRIM21, TRIM24, TRIM25, TRIM37, TRPV4, TRRAP, TSC1, TSC2, TSC22D3, TSG101, TSLP, TSPO, TUG1, TWIST1, TYK2, TYMS, TYROBP, UACA, UBA1, UBA2, UBA7, UBAP1, UBE2E2, UBE2I, UBR5, UCHL1, UCP1, ULK4, UNC5B, UPF1, UPF2, USP11, USP18, USP19, USP22, USP28, USP29, USP7, USP8, UXT, VCAN, VCP, VDR, VEGFA, VGLL3, VIP, VIPR1, VTN, WBP2, WNT1, WNT3A, WNT4, WNT5A, WNT5B, WT1, WTAP, WWOX, XBP1, XIAP, XRCC5, XRCC6, YAP1, YBX1, YTHDF1, YWHAZ, YY1, ZBED2, ZBP1, ZBTB10, ZBTB16, ZBTB33, ZC3H12A, ZC3H12C, ZC3H14, ZC3HAV1, ZMPSTE24, ZMYND8, ZNF106, ZNF32, ZNF382, ZNF395, ZNF598

Column: Table_5.xlsx-f_IPA_USRs_2dpi-Cytokine_USRs
Genes (82): C5, CCL3, CCL3L3, CCL5, CD40LG, CMTM3, CNTF, CSF1, CSF2, CSF3, CTF1, CX3CL1, CXCL12, CXCL2, CXCL8, EBI3, EDN1, EPO, FASLG, GPR15LG, IFNA10, IFNA14, IFNA16, IFNA17, IFNA2, IFNA21, IFNA4, IFNA5, IFNA6, IFNA7, IFNA8, IFNB1, IFNE, IFNG, IFNK, IFNL1, IFNL3, IFNL4, IFNW1, IL10, IL11, IL12A, IL12B, IL13, IL15, IL17A, IL18, IL1A, IL1B, IL1RN, IL2, IL21, IL22, IL24, IL27, IL3, IL32, IL33, IL4, IL5, IL6, IL7, IL9, LIF, MIF, OSM, PF4, PRL, THPO, TIMP1, TNF, TNFSF10, TNFSF11, TNFSF12, TNFSF13B, TNFSF14, TNFSF9, TSLP, WNT1, WNT3A, WNT4, WNT5A
